Source: Rummagene, which extracts columns of genes from supplementary tables. Genes are given as human symbols even where the study used another organism, and not in the table's order.

Genes (29): CLDN1 CLDN10 CLDN11 CLDN12 CLDN14 CLDN15 CLDN16 CLDN17 CLDN18 CLDN19 CLDN2 CLDN20 CLDN22 CLDN23 CLDN24 CLDN3 CLDN4 CLDN5 CLDN6 CLDN7 CLDN8 CLDN9 F2RL2 MAGI1 MAGI2 MAGI3 OCLN TJP1 TJP3
Column: jpm-13-01697.nxml--Gene_Symbol
Caption: demonstrated in Figure 1. The list of TJPs that were assessed is demonstrated in **Table 1**  The list of tight junction proteins (TJPs) that were assessed in the current studyOCLNCLDN1CLDN2CLDN3CLDN4CLDN5CLDN6CLDN7CLDN8CLDN9CLDN10CLDN11CLDN12CLDN14CLDN15CLDN16CLDN17CLDN18CLDN19CLDN20CLDN22CLDN23CLDN24ZO-1ZO-2ZO-3MAGI-1MAGI-2MAGI-3PAR-3PAR-6

Paper: PMC10744791
